Paper: PMC11317404
Gene lists read by software from the paper's tables and supplementary files (Rummagene). Names were converted to human gene symbols, whatever the organism studied; row order is not kept.

Column: fphar-15-1361284.nxml-TABLE_5-Gene_symbol; Table1.xlsx-Tabel_S8-Gene_symbol
Genes (35): ABI3BP, AKAP19, BEND2, CAVIN2, COL12A1, COL1A1, CTF1, ELN, ENKUR, EPS8L1, GABRE, HEMGN, HSD17B14, IL17RE, ITGA11, KCND3, KCNQ3, LOX, LY6E, PAPPA, PDE5A, PDGFRA, PLOD2, POSTN, PROS1, PROZ, PSD3, RNF103-CHMP3, RNF222, SCRG1, SLC25A18, SMIM1, TMT1B, TRAPPC3L, TTLL2

Column: fphar-15-1361284.nxml-TABLE_5-Gene_symbol_1; Table1.xlsx-Tabel_S8-Gene_symbol_1
Genes (36): ABTB2, ANGPT2, ARMC3, BIRC5, CA2, CALHM5, CCDC200, CLDN9, EGF, ELOVL7, FNDC10, FOSB, GGTA1, H2BC18, H2BC8, LTBP1, MAP3K7CL, MCUR1, MFAP3L, MMD, OR6N2, PARD3, PGRMC1, PRKAR2B, SH3BGRL2, SPACDR, SPTB, SPX, SUSD2, TDRP, THBS1, TNFSF4, TRIM58, TUBB1, WASF3, ZNF385D

Column: Table2.docx-4-Table_S5_Primer_list
Genes (5): COL1A2, EPS8L1, GAPDH, PDGFRA, THBS1

Column: Table1.xlsx-Tabel_S6-Unnamed_41; Table1.xlsx-Tabel_S6-Unnamed_43
Genes (71): ABI3BP, ABTB2, AKAP19, ANGPT2, ARMC3, BEND2, BIRC5, CA2, CALHM5, CAVIN2, CCDC200, CLDN9, COL12A1, COL1A1, CTF1, EGF, ELN, ELOVL7, ENKUR, EPS8L1, FNDC10, FOSB, GABRE, GGTA1, H2BC18, H2BC8, HEMGN, HSD17B14, IL17RE, ITGA11, KCND3, KCNQ3, LOX, LTBP1, LY6E, MAP3K7CL, MCUR1, MFAP3L, MMD, OR6N2, PAPPA, PARD3, PDE5A, PDGFRA, PGRMC1, PLOD2, POSTN, PRKAR2B, PROS1, PROZ, PSD3, RNF103-CHMP3, RNF222, SCRG1, SH3BGRL2, SLC25A18, SMIM1, SPACDR, SPTB, SPX, SUSD2, TDRP, THBS1, TMT1B, TNFSF4, TRAPPC3L, TRIM58, TTLL2, TUBB1, WASF3, ZNF385D

Column: Table1.xlsx-Tabel_S6-RNF103-CHMP3; Table1.xlsx-Tabel_S6-RNF103-CHMP3_1
Genes (67): ABI3BP, ABTB2, AKAP19, ARMC3, BEND2, BIRC5, CA2, CALHM5, CAVIN2, CLDN9, COL12A1, COL1A1, CTF1, EGF, ELN, ELOVL7, ENKUR, EPS8L1, FNDC10, FOSB, GABRE, GGTA1, H2BC18, H2BC8, HEMGN, HSD17B14, IL17RE, ITGA11, KCND3, KCNQ3, LOX, LTBP1, LY6E, MAP3K7CL, MCUR1, MFAP3L, MMD, PAPPA, PARD3, PDE5A, PDGFRA, PGRMC1, PLOD2, POSTN, PRKAR2B, PROS1, PROZ, PSD3, RNF222, SCRG1, SH3BGRL2, SLC25A18, SMIM1, SPACDR, SPTB, SPX, SUSD2, TDRP, THBS1, TMT1B, TNFSF4, TRAPPC3L, TRIM58, TTLL2, TUBB1, WASF3, ZNF385D

Column: Table1.xlsx-Tabel_S7-id
Genes (209): AANAT, ABCC3, ABI3BP, ABLIM3, ABTB2, ACCSL, ADAM11, ADAM12, ADAMTS2, AKAP19, ANGPT2, ANO2, AOX1, ARG2, ARMC3, BEND2, BGN, BIRC5, BMP6, BTN1A1, C10orf95, C19orf33, C1QTNF7, C1orf116, CA2, CABP5, CALHM5, CAPN11, CAVIN2, CCDC200, CCL2, CD1E, CDH11, CDH6, CDNF, CHGA, CHST1, CLDN10, CLDN5, CLDN9, CLEC2L, CLU, COL12A1, COL1A1, COL1A2, COL3A1, COL5A1, COL6A3, COL6A6, CTDSPL, CTF1, CTTN, CYP2F1, DCN, DMGDH, EFCAB5, EFR3B, EGF, ELN, ELOVL2, ELOVL7, ENKUR, EPS8L1, ESAM, FAXDC2, FLRT3, FNDC10, FOSB, FOXD2, GABRE, GCNT7, GFAP, GGTA1, GIPR, GJA1, GJC2, GMPR, GNAZ, GNG11, GP1BB, GP9, GRAP2, H2AC11, H2AC21, H2AC8, H2BC11, H2BC18, H2BC21, H2BC8, H2BC9, H3C10, HCRTR1, HEMGN, HESX1, HSD17B14, IGFBP4, IL11, IL17RE, IL33R, IL34, IL6, ITGA11, ITGB5, KCND3, KCNQ3, KIF4A, KLHL31, LOX, LRRC69, LTBP1, LTC4S, LY6E, LY6G6F, LY6K, MAMDC2, MANSC4, MAP3K7CL, MCUR1, MEIS1, METTL24, MFAP3L, MFSD6L, MMD, MPIG6B, MPPED2, MYLK, NAPSA, NHERF4, NRGN, OR6N2, ORC1, PAPPA, PARD3, PAX2, PCP4L1, PCSK6, PDE5A, PDGFRA, PEAR1, PENK, PF4, PF4V1, PGRMC1, PHACTR3, PLOD2, POSTN, PPEF2, PPP3R2, PRKAR2B, PROS1, PROZ, PRRX1, PRSS51, PSD3, PTPN14, PVALB, RGPD5, RGS6, RHOBTB1, RNF103-CHMP3, RNF222, SCRG1, SCUBE1, SEZ6, SH3BGRL2, SHANK2, SHISA2, SHOX2, SLC10A1, SLC25A18, SLC44A3, SLC6A4, SLC8A3, SLX1B, SMIM1, SMOX, SMTNL1, SOX15, SPACDR, SPARC, SPDYC, SPOCD1, SPTB, SPX, SUSD2, SVOPL, TDRP, TEDDM1, TGFB1I1, THBS1, TMA7B, TMEM158, TMEM17, TMEM40, TMEM54, TMT1B, TNFSF4, TRAPPC3L, TREML1, TRHDE, TRIM58, TSPAN9, TTLL2, TUBA8, TUBB1, VIL1, VSIG2, WASF3, ZNF385D

Column: Table1.xlsx-Tabel_S7-Symbol; Table1.xlsx-Tabel_S7-Symbol_1; Table1.xlsx-Tabel_S7-Symbol_2
Genes (209): AANAT, ABCC3, ABI3BP, ABLIM3, ABTB2, ACCSL, ADAM11, ADAM12, ADAMTS2, AKAP19, ANGPT2, ANO2, AOX1, ARG2, ARMC3, BEND2, BGN, BIRC5, BMP6, BTN1A1, C10orf95, C19orf33, C1QTNF7, C1orf116, CA2, CABP5, CALHM5, CAPN11, CAVIN2, CCDC200, CCL2, CD1E, CDH11, CDH6, CDNF, CHGA, CHST1, CLDN10, CLDN5, CLDN9, CLEC2L, CLU, COL12A1, COL1A1, COL1A2, COL3A1, COL5A1, COL6A3, COL6A6, CTDSPL, CTF1, CTTN, CYP2F1, DCN, DMGDH, EFCAB5, EFR3B, EGF, ELN, ELOVL2, ELOVL7, ENKUR, EPS8L1, ESAM, FAXDC2, FLRT3, FNDC10, FOSB, FOXD2, GABRE, GCNT7, GFAP, GGTA1, GIPR, GJA1, GJC2, GMPR, GNAZ, GNG11, GP1BB, GP9, GRAP2, H2AC11, H2AC21, H2AC8, H2BC11, H2BC18, H2BC21, H2BC8, H2BC9, H3C10, HCRTR1, HEMGN, HESX1, HSD17B14, IGFBP4, IL11, IL17RE, IL33R, IL34, IL6, ITGA11, ITGB5, KCND3, KCNQ3, KIF4A, KLHL31, LOX, LRRC69, LTBP1, LTC4S, LY6E, LY6G6F, LY6K, MAMDC2, MANSC4, MAP3K7CL, MCUR1, MEIS1, METTL24, MFAP3L, MFSD6L, MMD, MPIG6B, MPPED2, MYLK, NAPSA, NHERF4, NRGN, OR6N2, ORC1, PAPPA, PARD3, PAX2, PCP4L1, PCSK6, PDE5A, PDGFRA, PEAR1, PENK, PF4, PF4V1, PGRMC1, PHACTR3, PLOD2, POSTN, PPEF2, PPIAL4C, PPP3R2, PRKAR2B, PROS1, PROZ, PRRX1, PRSS51, PSD3, PTPN14, PVALB, RGPD5, RGS6, RHOBTB1, RNF103-CHMP3, RNF222, SCRG1, SCUBE1, SEZ6, SH3BGRL2, SHANK2, SHISA2, SHOX2, SLC10A1, SLC25A18, SLC44A3, SLC6A4, SLC8A3, SLX1B, SMIM1, SMOX, SMTNL1, SOX15, SPACDR, SPARC, SPDYC, SPOCD1, SPTB, SPX, SUSD2, SVOPL, TDRP, TEDDM1, TGFB1I1, THBS1, TMEM158, TMEM17, TMEM40, TMEM54, TMT1B, TNFSF4, TRAPPC3L, TREML1, TRHDE, TRIM58, TSPAN9, TTLL2, TUBA8, TUBB1, VIL1, VSIG2, WASF3, ZNF385D

Column: Table1.xlsx-Tabel_S7-Unnamed_62; Table1.xlsx-Tabel_S7-Unnamed_64; Table1.xlsx-Tabel_S9-Unnamed_0
Genes (68): ABI3BP, ABTB2, AKAP19, ARMC3, BEND2, BIRC5, CA2, CALHM5, CAVIN2, CLDN9, COL12A1, COL1A1, CTF1, EGF, ELN, ELOVL7, ENKUR, EPS8L1, FNDC10, FOSB, GABRE, GGTA1, H2BC18, H2BC8, HEMGN, HSD17B14, IL17RE, ITGA11, KCND3, KCNQ3, LOX, LTBP1, LY6E, MAP3K7CL, MCUR1, MFAP3L, MMD, PAPPA, PARD3, PDE5A, PDGFRA, PGRMC1, PLOD2, POSTN, PRKAR2B, PROS1, PROZ, PSD3, RNF103-CHMP3, RNF222, SCRG1, SH3BGRL2, SLC25A18, SMIM1, SPACDR, SPTB, SPX, SUSD2, TDRP, THBS1, TMT1B, TNFSF4, TRAPPC3L, TRIM58, TTLL2, TUBB1, WASF3, ZNF385D
